Paper: PMC10543321
Gene lists read by software from the paper's tables and supplementary files (Rummagene). Names were converted to human gene symbols, whatever the organism studied; row order is not kept.

Column: 13024_2023_657_MOESM1_ESM.xlsx-2-ALLFTD_Data-Unnamed_3
Caption: further explain parameters for the generation of TREM2 ko iPSCs in the Appendix Figure **S1**  Supplementary Material 1
Genes (2126): A1BG A2M A2ML1 A4GALT AARS1 ABAT ABCA2 ABCC2 ABHD14A ABHD14B ABI3BP ACAN ACAT2 ACE ACHE ACO1 ACO2 ACP1 ACP2 ACP3 ACP6 ACTA1 ACTBL2 ACTG2 ACTN1 ACTN2 ACTN3 ACTN4 ACTR2 ACVR1 ACVR1B ACVR2A ACYP1 ACYP2 ADA2 ADAM10 ADAM11 ADAM15 ADAM17 ADAM19 ADAM22 ADAM23 ADAM28 ADAM9 ADAMDEC1 ADAMTS1 ADAMTS13 ADAMTS2 ADAMTS3 ADAMTS4 ADAMTS5 ADAMTS8 ADAMTSL1 ADAMTSL2 ADAMTSL3 ADAMTSL4 ADAMTSL5 ADCY1 ADGRB1 ADGRB2 ADGRB3 ADGRE5 ADGRG1 ADGRG6 ADGRL1 ADGRL2 ADGRL3 ADH5 ADM ADPGK ADRA1D AEBP1 AFM AFP AGA AGL AGRN AGT AHCY AHNAK AHSG AJAP1 AK1 AKR1A1 AKR1B1 ALAD ALB ALCAM ALDH16A1 ALDH1A1 ALDH1A2 ALDH2 ALDH9A1 ALDOA ALDOB ALDOC ALG10 ALMS1 ALOX12B ALOXE3 AMBP AMIGO2 AMOTL1 AMPH AMY2B ANG ANGPTL1 ANGPTL2 ANGPTL4 ANGPTL7 ANK1 ANP32A ANPEP ANTXR1 ANXA1 ANXA11 ANXA2 ANXA5 ANXA6 ANXA7 AOC3 AP1B1 AP2A1 AP2A2 AP2B1 APCDD1L APCS APLP1 APLP2 APMAP APOA1 APOA2 APOA4 APOB APOBR APOC1 APOC2 APOC3 APOC4 APOD APOE APOF APOH APOL1 APOM APP AQP1 AQP4 ARG1 ARHGDIA ARHGDIB ARHGDIG ARL8B ARMH4 ARPC1B ARSA ARSB ARSG ART3 ASAH1 ASCC3 ASGR2 ASPH ASPRV1 ASTN1 ASTN2 ATF6 ATF6B ATOX1 ATP1A1 ATP1A2 ATP1A3 ATP1B1 ATP1B2 ATP2A1 ATP5F1A ATP5F1B ATP5F1D ATP5PO ATP6AP1 ATP6AP2 ATRN ATRNL1 ATXN1 AXL AZGP1 B2M B3GALNT1 B3GAT3 B3GNT2 B3GNT8 B3GNT9 B4GALNT1 B4GALNT4 B4GALT1 B4GALT2 B4GALT3 B4GALT5 B4GAT1 BACE1 BAMBI BANF1 BASP1 BCAM BCAN BCHE BDNF BGLAP BGN BICD1 BIN1 BKGD BLMH BLTP2 BLVRB BMP1 BMP6 BMP7 BMPR2 BNC2 BOC BPGM BPNT2 BRINP1 BSG BST1 BTD C11orf87 C16orf89 C1GALT1 C1GALT1C1 C1QA C1QB C1QC C1QL1 C1QL3 C1QTNF1 C1QTNF3 C1QTNF4 C1QTNF5 C1R C1RL C1S C1orf56 C2 C3 C3AR1 C4A C4BPA C4BPB C4B_2 C5 C6 C6orf120 C6orf58 C7 C8A C8B C8G C9 CA1 CA10 CA11 CA14 CA2 CA3 CA4 CACHD1 CACNA2D1 CACNA2D2 CACNA2D3 CACNG3 CADM1 CADM2 CADM3 CADM4 CALB1 CALB2 CALCA CALML5 CALR CALU CALY CAMK2A CAMK2B CAMK2D CAMK2G CAND1 CANT1 CANX CAP1 CAPG CAPN1 CAPZA1 CAPZA2 CAPZB CARD9 CARTPT CASP14 CASQ1 CAT CBLN1 CBLN2 CBLN3 CBLN4 CBR1 CCDC126 CCDC13 CCDC74B CCER2 CCK CCL14 CCL15 CCL18 CCL19 CCN1 CCN2 CCN3 CCN5 CD109 CD14 CD163 CD177 CD200 CD248 CD2AP CD300A CD302 CD320 CD33 CD44 CD47 CD55 CD58 CD59 CD5L CD74 CD81 CD82 CD84 CD9 CD93 CD99 CD99L2 CDC42 CDH1 CDH10 CDH11 CDH12 CDH13 CDH15 CDH18 CDH2 CDH20 CDH22 CDH23 CDH3 CDH4 CDH5 CDH6 CDH7 CDH8 CDH9 CDS1 CDSN CEL CELA2A CELSR2 CEMIP CEND1 CEP192 CETP CFB CFD CFH CFHR1 CFHR2 CFHR3 CFHR4 CFHR5 CFI CFL1 CFL2 CFP CGREF1 CHAD CHGA CHGB CHI3L1 CHI3L2 CHID1 CHIT1 CHL1 CHPF CHRD CHRDL1 CHRDL2 CHST1 CHST10 CHST12 CHST14 CHST15 CHST3 CHST6 CHST7 CHST8 CHSY3 CKB CKM CKMT1B CKMT2 CLEC11A CLEC14A CLEC3B CLIC1 CLIC4 CLIC6 CLIP1 CLMP CLN5 CLSTN1 CLSTN2 CLSTN3 CLTC CLU CLUL1 CMPK1 CNDP1 CNDP2 CNP CNPY2 CNPY3 CNPY4 CNRIP1 CNTFR CNTN1 CNTN2 CNTN3 CNTN4 CNTN5 CNTN6 CNTNAP2 CNTNAP4 CNTNAP5 COCH COL11A1 COL11A2 COL12A1 COL14A1 COL15A1 COL16A1 COL17A1 COL18A1 COL1A1 COL1A2 COL21A1 COL28A1 COL3A1 COL4A1 COL4A2 COL5A1 COL5A2 COL6A1 COL6A2 COL6A3 COLEC11 COLEC12 COMP COPB2 CORO1A COTL1 COX16 COX6B1 CP CPA4 CPAMD8 CPB1 CPB2 CPD CPE CPLX2 CPM CPN1 CPN2 CPPED1 CPQ CPVL CPXM1 CPXM2 CPZ CRABP1 CRB2 CRCP CRCT1 CREG1 CRELD1 CRELD2 CRHBP CRIM1 CRIP1 CRIP2 CRISP3 CRISPLD1 CRLF1 CRP CRTAC1 CRYAB CRYM CRYZ CS CSF1 CSF1R CSF2RA CSMD1 CSMD2 CSPG4 CSPG5 CSRP1 CST1 CST3 CST6 CSTA CSTB CTBS CTHRC1 CTNNB1 CTSA CTSB CTSC CTSD CTSF CTSH CTSL CTSO CTSS CTSV CTSZ CUTA CXADR CXCL10 CXCL12 CXCL16 CYC1 CYCS CYRIB CYTL1 DAG1 DBH DBI DCAF8 DCBLD1 DCBLD2 DCC DCD DCHS1 DCLK1 DCN DCXR DDAH1 DDAH2 DDB1 DDOST DDR1 DDRGK1 DDT DDX3X DEFB1 DES DGCR2 DHH DIPK1C DIPK2B DISP3 DKK2 DKK3 DLD DLK2 DLL1 DLST DMKN DNAH12 DNAH3 DNAJB11 DNAJC3 DNASE1 DNASE1L1 DNASE2 DNER DNM1 DPEP2 DPP10 DPP3 DPP4 DPP6 DPP7 DPT DPYSL2 DRAXIN DSC1 DSC2 DSC3 DSCAM DSG1 DSG2 DSP DSTN DTD1 DUSP14 DYNC1LI2 DYNLL2 EBI3 ECE1 ECM1 ECM2 ECRG4 EDA2R EDIL3 EDN3 EEF1A2 EEF1G EEF2 EFCAB14 EFEMP1 EFEMP2 EFNA1 EFNA3 EFNA5 EFNB1 EFNB2 EFNB3 EGFLAM EGFR EHHADH EIF4A1 EIF5A EIF6 ELANE ELFN1 ELFN2 ELN EMC10 EMCN EMILIN1 EMILIN2 EMILIN3 ENDOD1 ENG ENO1 ENO2 ENO3 ENOPH1 ENPP2 ENPP4 ENPP5 ENPP6 ENSA ENTPD4 ENTPD6 EPB41L3 EPDR1 EPHA1 EPHA10 EPHA4 EPHA5 EPHA6 EPHA7 EPHB1 EPHB2 EPHB3 EPHB4 EPHB6 EPPK1 EPS8L1 ERAP1 ERAP2 ERBB3 ERBB4 ERFL ERP44 ERVMER34-1 ESAM ESD ESM1 EVPL EXOC5 EXT1 EXT2 EXTL1 EXTL2 EXTL3 EZR F10 F11 F12 F13A1 F13B F2 F5 F7 F9 FABP3 FABP4 FABP5 FABP7 FAH FAIM2 FAM171A1 FAM174A FAM177A1 FAM20A FAM20B FAM20C FAM234A FAM234B FAM3A FAM3B FAM3C FAM53A FAS FASN FAT1 FAT2 FBLN1 FBLN2 FBLN5 FBLN7 FBN1 FCGBP FCGR2A FCGR3A FCGR3B FCGRT FCN2 FCN3 FDPS FETUB FGA FGB FGFBP2 FGFR1 FGFR2 FGFR3 FGG FGL2 FHL1 FIBIN FKBP1A FKBP2 FKBP4 FKRP FLG FLG2 FLNA FLNB FLNC FLRT1 FLRT2 FLRT3 FLT3 FLT4 FMN2 FMOD FN1 FOLH1 FOLR1 FOLR2 FREM2 FRMPD1 FRRS1L FRZB FSCN1 FSTL1 FSTL3 FSTL4 FSTL5 FTH1 FTL FUCA1 FUCA2 FURIN FUT8 FXYD6 FZD4 FZD8 GAA GABARAPL2 GAL3ST4 GALC GALNS GALNT1 GALNT10 GALNT11 GALNT13 GALNT15 GALNT16 GALNT17 GALNT18 GALNT2 GALNT5 GALNT6 GALNT7 GANAB GAP43 GAPDH GAS1 GAS6 GASK1A GASK1B GBA1 GC GCHFR GDA GDF11 GDF15 GDI1 GDI2 GFAP GFRA1 GFRA2 GFRA3 GGCT GGH GGT5 GGT7 GHR GINM1 GJA1 GLA GLB1 GLCE GLDN GLG1 GLIPR2 GLO1 GLOD4 GLRX GLUD1 GLUL GM2A GMFB GNAI2 GNB1 GNPDA2 GNPTG GNS GOLIM4 GOLM1 GOLM2 GOT1 GOT2 GP1BA GPC1 GPC4 GPC5 GPC6 GPD1 GPI GPLD1 GPM6A GPNMB GPR158 GPR180 GPR37 GPR37L1 GPX3 GRB2 GREM1 GRIA2 GRIA4 GRK5 GRM1 GRN GRP GSDMA GSN GSR GSS GSTM2 GSTM3 GSTO1 GSTP1 GSTT1 GTF2F1 GUCA2A GXYLT1 GYG1 H2AC21 H6PD HABP2 HACD3 HAGH HAL HAMP HAPLN2 HAPLN4 HARS1 HAVCR2 HBA2 HBB HBD HBE1 HBG2 HCN2 HCRT HDHD2 HEBP2 HEG1 HEPACAM HEPH HERC6 HEXA HEXB HGFAC HHATL HHIP HIBADH HK1 HLA-A HLA-B HLA-C HLA-DPA1 HLA-DRA HLA-DRB1 HLA-E HLA-G HMCN1 HMGB2 HNRNPA1 HNRNPA2B1 HNRNPC HNRNPK HP HPR HPRT1 HPX HRG HRNR HS6ST1 HS6ST3 HSP90AA1 HSP90AB1 HSP90B1 HSPA13 HSPA2 HSPA4 HSPA5 HSPA8 HSPA9 HSPB1 HSPB2 HSPD1 HSPE1 HSPG2 HTRA1 HYAL1 HYI HYOU1 IAH1 ICAM1 ICAM2 ICAM5 ICOSLG IDE IDH1 IDH2 IDS IDUA IFI30 IFNAR1 IFNAR2 IGF1 IGF2 IGF2R IGFALS IGFBP2 IGFBP3 IGFBP4 IGFBP5 IGFBP6 IGFBP7 IGFBPL1 IGLL1 IGLL5 IGLON5 IGSF1 IGSF21 IGSF8 IL17D IL18BP IL1RAP IL1RAPL1 IL1RN IL36G IL6R IL6ST IMMT IMPA1 INAFM1 INAFM2 INHBA INHBB INPP1 IQGAP1 ISLR ISLR2 ITGA7 ITGAM ITGB1 ITGB2 ITGB4 ITGBL1 ITIH1 ITIH2 ITIH3 ITIH4 ITIH5 ITM2B ITM2C IVL JAG1 JAG2 JAM2 JAM3 JAML JCHAIN JUP KATNAL2 KCTD12 KDR KIAA0319 KIAA0319L KIAA1549L KIF20B KIT KLF4 KLHL41 KLK10 KLK11 KLK5 KLK6 KLK7 KLKB1 KNG1 KPLCE KPNB1 KPRP KREMEN1 L1CAM LAIR1 LAMA2 LAMA4 LAMA5 LAMB1 LAMB2 LAMC1 LAMC3 LAMP1 LAMP2 LAMP5 LAMTOR2 LAP3 LARGE1 LASP1 LAYN LBP LCAT LCN1 LCN2 LCP1 LDB3 LDHA LDHB LDLR LDLRAD2 LDLRAD3 LECT2 LEFTY2 LEP LFNG LGALS1 LGALS3 LGALS3BP LGALS7B LGALSL LGI1 LGMN LHPP LILRA2 LILRB1 LILRB4 LINGO1 LINGO2 LINGO3 LIPA LIPG LMAN1 LMAN2 LMLN LMNA LNPEP LOC102723407 LOC102724971 LORICRIN LOX LOXL1 LOXL3 LPA LRFN2 LRFN5 LRG1 LRIG1 LRIG2 LRP1 LRP11 LRP1B LRP2 LRP4 LRP8 LRPAP1 LRRC15 LRRC4 LRRC4B LRRC4C LRRN1 LRRTM2 LRTM2 LSAMP LSR LTA4H LTBP1 LTBP2 LTBP3 LTBP4 LTF LUM LUZP1 LUZP2 LY6D LY6H LY75 LY86 LY96 LYNX1 LYPD1 LYPD6B LYPLA1 LYSMD3 LYVE1 LYZ MAG MAL2 MAMDC2 MAN1A1 MAN1A2 MAN1B1 MAN1C1 MAN2A1 MAN2A2 MAN2B1 MAN2B2 MANBA MANEA MANEAL MANF MANSC1 MAP1B MAP3K2 MAP4 MAPT MARCKS MARCKSL1 MARCO MASP1 MASP2 MAT2A MAT2B MATN2 MATN3 MB MBL2 MBP MBTPS1 MCAM MDGA1 MDGA2 MDH1 MDH2 MDK ME1 MED23 MEGF10 MEGF6 MEGF8 MEGF9 MELTF MERTK MESD MET METRN METRNL METTL4 MFAP2 MFAP4 MFAP5 MFGE8 MFRP MGAM2 MGAT1 MGAT2 MGAT4A MGAT5 MGP MIA MIA3 MIF MILR1 MINPP1 MLEC MMP14 MMP17 MMP19 MMP2 MMRN1 MMRN2 MOG MOXD1 MPI MPZ MRC1 MRC2 MSLN MSN MST1 MSTN MT1F MT3 MTCL2 MTIF2 MUC5B MXRA5 MXRA7 MXRA8 MYBPC1 MYBPC2 MYDGF MYH1 MYH13 MYH14 MYH2 MYH4 MYH7 MYH7B MYH8 MYH9 MYL1 MYL11 MYL6 MYOC MYOM1 MYOM2 MYOM3 MYOZ1 MYRF NACA NAGA NAGK NAGLU NAXD NAXE NBL1 NCAM1 NCAM2 NCAN NCCRP1 NCR3LG1 NCSTN NDRG1 NDRG2 NDRG4 NDST1 NEB NECTIN1 NECTIN2 NECTIN3 NEDD4 NEDD8 NEFL NEFM NEGR1 NELL1 NELL2 NENF NEO1 NETO1 NETO2 NEU1 NFASC NGFR NHERF1 NHLRC3 NICOL1 NID1 NID2 NIF3L1 NLGN1 NLGN2 NLGN3 NLGN4X NLGN4Y NMB NME1 NME2 NME3 NOP2 NOTCH1 NOTCH2 NOTCH3 NPC1 NPC2 NPDC1 NPEPPS NPM1 NPNT NPPC NPTN NPTX1 NPTX2 NPTXR NPY NQO2 NRCAM NRG3 NRGN NRN1 NRN1L NRP1 NRP2 NRXN1 NRXN2 NRXN3 NSF NSG1 NT5E NTM NTNG1 NTNG2 NTRK2 NTRK3 NTS NUCB1 NUCB2 NUDC NUDT3 NUDT5 NUTF2 NUTM2B NXPH1 NXPH3 NXPH4 OAF OBP2A OBP2B OGN OLFM1 OLFM2 OLFM3 OLFML1 OLFML2A OLFML2B OLFML3 OLR1 OMD OMG OPCML OPRPN OPTN ORM1 ORM2 OSCAR OSMR OTUB1 OXCT1 OXR1 OXT P4HB PACSIN1 PAFAH1B2 PAFAH2 PALM PAM PAMR1 PAPLN PAPPA2 PARK7 PBXIP1 PCBP1 PCDH1 PCDH10 PCDH12 PCDH17 PCDH18 PCDH19 PCDH7 PCDH8 PCDH9 PCDHAC2 PCDHB10 PCDHGB5 PCDHGC3 PCDHGC4 PCDHGC5 PCMT1 PCOLCE PCOLCE2 PCP4 PCSK1 PCSK1N PCSK2 PCSK5 PCSK6 PCSK9 PCYOX1 PDCD6 PDCD6IP PDGFA PDGFB PDGFC PDGFD PDGFRA PDGFRB PDGFRL PDIA3 PDIA4 PDIA6 PDLIM7 PDXP PDYN PEA15 PEAR1 PEBP1 PEBP4 PECAM1 PEG3 PENK PEPD PFKM PFN1 PFN2 PGAM1 PGAM2 PGD PGF PGK1 PGLS PGLYRP1 PGLYRP2 PGM1 PGP PGRMC1 PHB1 PHB2 PHKA1 PHPT1 PI16 PIANP PIGR PIK3IP1 PILRA PIP PITHD1 PKDCC PKM PKP1 PKP3 PLA1A PLA2G15 PLA2G7 PLAG1 PLAUR PLBD1 PLBD2 PLD3 PLD4 PLD5 PLEC PLEKHB1 PLEKHB2 PLG PLIN3 PLOD1 PLOD2 PLOD3 PLPPR4 PLS1 PLS3 PLTP PLXDC1 PLXDC2 PLXNA1 PLXNA2 PLXNA3 PLXNA4 PLXNB1 PLXNB2 PLXNB3 PLXND1 PMCH PMP2 PNOC PNP PNPLA8 PODN PODXL PODXL2 POF1B POFUT1 POFUT4 POLA1 POMC POMGNT1 POMK PON1 PON2 PON3 POSTN PPBP PPIA PPIB PPIC PPL PPM1L PPP1R7 PPP3CA PPP5C PPT1 PRADC1 PRAMEF5 PRAP1 PRB3 PRCP PRDX1 PRDX2 PRDX3 PRDX4 PRDX5 PRDX6 PRELP PREP PRG2 PRG4 PRIM2 PRKACB PRKAR1A PRKAR1B PRKCSH PRL PRND PRNP PROC PROCR PROS1 PROZ PRR4 PRRG1 PRRT1 PRRT2 PRRT3 PRSS1 PRSS23 PRSS3 PRSS35 PRSS8 PRTN3 PSAP PSAPL1 PSAT1 PSMA1 PSMA2 PSMA3 PSMA4 PSMA5 PSMA6 PSMA7 PSMB1 PSMB2 PSMB3 PSMB4 PSMB5 PSMB6 PSMD12 PTGDS PTHLH PTK7 PTMA PTMS PTN PTPA PTPRC PTPRD PTPRF PTPRG PTPRJ PTPRK PTPRM PTPRN PTPRN2 PTPRR PTPRS PTPRT PTPRZ1 PTTG1IP PVALB PVR PXDN PYCARD PYGB PYGL PYGM PZP QDPR QPCT QPCTL QSOX1 QSOX2 RAB10 RAB14 RAB35 RAB4B RAB5B RAB7A RAC1 RACK1 RAD23B RAN RAP1GDS1 RARRES1 RARRES2 RBBP9 RBP1 RBP3 RBP4 RCN1 RCN2 RECK REG1A REG3A RELN RELT RERE RFNG RGMA RGMB RGN RIDA RMDN3 RNASE1 RNASE2 RNASE4 RNASE6 RNASE7 RNASET2 RNF123 RNF13 RNH1 RNPEP ROBO1 ROBO2 ROBO4 ROPN1 ROR1 RPL11 RPL14 RPL22 RPL31 RPL6 RPL7A RPL8 RPN2 RPS13 RPS15A RPS16 RPS18 RPS3 RPS7 RPS9 RTBDN RTN1 RTN4 RTN4R RTN4RL1 RTN4RL2 RUNDC3A RYR1 S100A1 S100A11 S100A13 S100A14 S100A16 S100A4 S100A7 S100A8 S100A9 S100B S1PR1 SAA1 SAA2 SAA4 SARAF SBSN SBSPON SCARB1 SCARF1 SCG2 SCG3 SCG5 SCGB1A1 SCN1B SCN2B SCN3B SCPEP1 SCRG1 SCRN1 SCUBE1 SCUBE2 SCUBE3 SDC1 SDC2 SDCBP SDF4 SDK1 SEC62 SECTM1 SEL1L SELENBP1 SELENOF SELENOM SELENOP SELENOW SELL SEMA3A SEMA3B SEMA3C SEMA3D SEMA3E SEMA3F SEMA3G SEMA4A SEMA4B SEMA4C SEMA4D SEMA6A SEMA6B SEMA6C SEMA6D SEMA7A SEMG1 SEMG2 SERPINA1 SERPINA10 SERPINA12 SERPINA3 SERPINA4 SERPINA5 SERPINA6 SERPINA7 SERPINB1 SERPINB12 SERPINB3 SERPINB5 SERPINB6 SERPINB7 SERPINB8 SERPINC1 SERPIND1 SERPINE1 SERPINE2 SERPINF1 SERPINF2 SERPING1 SERPINH1 SERPINI1 SESTD1 SEZ6 SEZ6L SEZ6L2 SF3A1 SFN SFRP1 SFRP2 SFRP4 SFTPB SFTPD SGCE SH3BGRL SH3BGRL3 SH3BP2 SHBG SHH SHISA2 SHISA4 SHISA5 SHISA6 SHISA7 SHISA8 SIAE SIGLEC14 SIGLEC9 SIL1 SIRPA SIRPB1 SKP1 SLC12A2 SLC12A5 SLC1A2 SLC24A2 SLC25A5 SLC2A1 SLC38A10 SLC39A10 SLC39A12 SLC39A6 SLC3A2 SLC4A1 SLC4A4 SLC5A5 SLC6A1 SLC6A11 SLIT1 SLIT3 SLITRK1 SLITRK2 SLITRK3 SLITRK4 SLITRK5 SLITRK6 SLPI SLURP2 SMG5 SMG8 SMOC1 SMOC2 SMPD1 SMPDL3A SMPDL3B SMYD1 SNCA SNCB SNCG SNED1 SOD1 SOD2 SOD3 SORCS1 SORCS2 SORCS3 SORL1 SORT1 SPARC SPARCL1 SPINK2 SPINK6 SPINT1 SPINT2 SPMIP8 SPOCK1 SPOCK2 SPOCK3 SPON1 SPON2 SPP1 SPP2 SPRING1 SPRN SPRR1A SPRR2E SPRR2G SPTA1 SPTAN1 SPTB SPTBN1 SQSTM1 SRGN SRL SRPX SSC5D ST13 ST3GAL6 ST6GAL2 ST6GALNAC1 ST6GALNAC5 ST8SIA3 ST8SIA4 ST8SIA5 STAB1 STC1 STC2 STIM2 STMN1 STX12 STX1B STX7 STXBP5 SUCLG1 SUCO SUGT1 SULF2 SULT2B1 SUMF1 SUMF2 SUMO2 SUSD2 SUSD5 SVEP1 SVIP SYN1 SYPL1 SYT1 SYT11 SYT2 SYT3 TAFA1 TAFA2 TAFA4 TAFA5 TAGLN TAGLN2 TAGLN3 TALDO1 TBC1D10A TBCA TCN2 TCTN2 TCTN3 TENM1 TENM2 TENM3 TEX54 TF TFF3 TFPI TFRC TGFB1 TGFB2 TGFBI TGFBR2 TGFBR3 TGM1 TGM3 TGOLN2 TGS1 THBS1 THBS2 THBS3 THBS4 THSD4 THSD7A THY1 TICRR TIE1 TIMP1 TIMP2 TIMP3 TIMP4 TINAGL1 TKT TLL1 TM9SF3 TMED2 TMED3 TMED4 TMED7 TMEFF1 TMEFF2 TMEM108 TMEM130 TMEM132A TMEM132B TMEM132C TMEM132D TMEM132E TMEM25 TMEM59L TMPRSS5 TMSB4X TMX4 TNC TNFRSF11B TNFRSF12A TNFRSF14 TNFRSF19 TNFRSF1A TNFRSF1B TNFRSF21 TNFRSF6B TNFRSF8 TNFSF12 TNFSF13 TNFSF13B TNFSF8 TNKS TNN TNNC2 TNNI2 TNNT3 TNR TNXB TOLLIP TOR1AIP2 TPBG TPD52 TPI1 TPM1 TPM2 TPM3 TPM4 TPP1 TPT1 TRAP1 TRDMT1 TREM2 TRH TRHDE TRIL TRIM29 TRMT2A TRPS1 TSKU TTC3 TTLL8 TTN TTR TUBA1B TUBA3E TUBA4A TUBB2A TUBB4B TWF2 TWSG1 TXN TXNDC12 TXNDC15 TXNDC17 TXNDC5 TXNRD1 TXNRD2 TYMP TYRO3 UBA1 UBAC1 UBE2L3 UBE2N UBE2V1 UBE2V2 UBQLN2 UCHL1 UFD1 UGGT1 UGP2 ULBP2 UNC5A UNC5B UNC5C UNC5D UNC79 UQCC4 UQCRC2 UQCRH USP7 UST VAPA VASN VAT1 VCAM1 VCAN VCL VCP VDAC1 VDAC2 VDAC3 VEGFA VEGFC VGF VIM VIT VLDLR VMO1 VNN1 VSIG4 VSTM2A VSTM2B VTN VWA1 VWA7 VWC2 VWC2L VWF WARS1 WBP2 WDHD1 WDR1 WDR5B WFDC1 WFDC2 WFIKKN2 WIF1 WNT4 WNT6 WSCD1 XXYLT1 XYLT1 XYLT2 YIPF3 YWHAB YWHAE YWHAG YWHAH YWHAQ YWHAZ ZBTB14 ZG16B ZNF443 ZNF445 ZNF609 ZNF749 ZNHIT6 ZP2

Column: 13024_2023_657_MOESM1_ESM.xlsx-3-ALLFTD_Filtered_data-Protein_gene_name; 13024_2023_657_MOESM1_ESM.xlsx-4-ALLFTD_t-test-Gene_name
Caption: further explain parameters for the generation of TREM2 ko iPSCs in the Appendix Figure **S1**  Supplementary Material 1
Genes (2021): A1BG A2M A2ML1 A4GALT AARS1 ABAT ABCA2 ABCC2 ABHD14A ABHD14B ABI3BP ACAN ACAT2 ACE ACHE ACO1 ACO2 ACP1 ACP2 ACP3 ACP6 ACTA1 ACTBL2 ACTG2 ACTN2 ACTN3 ACTN4 ACVR1 ACVR1B ACVR2A ACYP1 ACYP2 ADA2 ADAM10 ADAM11 ADAM15 ADAM17 ADAM19 ADAM22 ADAM23 ADAM28 ADAM9 ADAMDEC1 ADAMTS1 ADAMTS13 ADAMTS2 ADAMTS3 ADAMTS4 ADAMTS5 ADAMTS8 ADAMTSL1 ADAMTSL2 ADAMTSL3 ADAMTSL4 ADAMTSL5 ADCY1 ADGRB1 ADGRB2 ADGRB3 ADGRE5 ADGRG1 ADGRG6 ADGRL1 ADGRL2 ADGRL3 ADH5 ADM ADPGK ADRA1D AEBP1 AFM AGA AGRN AGT AHCY AHNAK AHSG AJAP1 AK1 AKR1A1 AKR1B1 ALAD ALB ALCAM ALDH16A1 ALDH1A1 ALDH1A2 ALDH2 ALDH9A1 ALDOA ALDOB ALDOC ALG10 ALMS1 ALOX12B ALOXE3 AMBP AMIGO2 AMOTL1 AMPH AMY2B ANG ANGPTL1 ANGPTL2 ANGPTL4 ANGPTL7 ANK1 ANP32A ANPEP ANTXR1 ANXA1 ANXA11 ANXA2 ANXA5 ANXA6 AOC3 AP1B1 AP2A1 AP2A2 AP2B1 APCDD1L APCS APLP1 APLP2 APMAP APOA1 APOA2 APOA4 APOB APOBR APOC1 APOC2 APOC3 APOD APOE APOF APOH APOL1 APOM APP AQP1 AQP4 ARG1 ARHGDIA ARHGDIB ARHGDIG ARL8B ARMH4 ARPC1B ARSA ARSB ARSG ART3 ASAH1 ASCC3 ASGR2 ASPH ASPRV1 ASTN1 ASTN2 ATF6 ATF6B ATOX1 ATP1A1 ATP1A2 ATP1A3 ATP1B1 ATP1B2 ATP5F1A ATP5F1B ATP6AP1 ATP6AP2 ATRN ATRNL1 ATXN1 AXL AZGP1 B2M B3GALNT1 B3GAT3 B3GNT2 B3GNT8 B3GNT9 B4GALNT1 B4GALNT4 B4GALT1 B4GALT2 B4GALT3 B4GALT5 B4GAT1 BACE1 BAMBI BASP1 BCAM BCAN BCHE BDNF BGN BICD1 BIN1 BKGD BLMH BLVRB BMP1 BMP6 BMP7 BMPR2 BNC2 BOC BPGM BPNT2 BRINP1 BSG BST1 BTD C11orf87 C16orf89 C1GALT1 C1GALT1C1 C1QA C1QB C1QC C1QL1 C1QL3 C1QTNF1 C1QTNF3 C1QTNF4 C1QTNF5 C1R C1RL C1S C1orf56 C2 C3 C3AR1 C4A C4BPA C4BPB C4B_2 C5 C6 C6orf120 C7 C8A C8B C8G C9 CA1 CA10 CA11 CA14 CA2 CA3 CA4 CACHD1 CACNA2D1 CACNA2D2 CACNA2D3 CACNG3 CADM1 CADM2 CADM3 CADM4 CALB1 CALB2 CALCA CALML5 CALR CALU CALY CAMK2A CAMK2B CAMK2D CAMK2G CAND1 CANT1 CANX CAP1 CAPG CAPN1 CAPZA1 CAPZA2 CAPZB CARD9 CARTPT CASP14 CAT CBLN1 CBLN2 CBLN3 CBLN4 CBR1 CCDC126 CCDC13 CCDC74B CCER2 CCK CCL14 CCL15 CCL18 CCL19 CCN1 CCN2 CCN3 CCN5 CD109 CD14 CD163 CD177 CD200 CD248 CD2AP CD300A CD302 CD320 CD33 CD44 CD47 CD55 CD58 CD59 CD5L CD74 CD81 CD82 CD84 CD9 CD93 CD99 CD99L2 CDC42 CDH1 CDH10 CDH11 CDH12 CDH13 CDH15 CDH18 CDH2 CDH20 CDH22 CDH23 CDH3 CDH4 CDH5 CDH6 CDH7 CDH8 CDH9 CDSN CEL CELA2A CELSR2 CEMIP CEND1 CEP192 CETP CFB CFD CFH CFHR1 CFHR2 CFHR3 CFHR4 CFHR5 CFI CFL1 CFL2 CFP CGREF1 CHAD CHGA CHGB CHI3L1 CHI3L2 CHID1 CHIT1 CHL1 CHPF CHRD CHRDL1 CHRDL2 CHST1 CHST10 CHST12 CHST14 CHST15 CHST3 CHST6 CHST7 CHST8 CHSY3 CKB CKM CKMT1B CLEC11A CLEC14A CLEC3B CLIC1 CLIC4 CLIC6 CLIP1 CLMP CLN5 CLSTN1 CLSTN2 CLSTN3 CLTC CLU CLUL1 CMPK1 CNDP1 CNDP2 CNP CNPY2 CNPY3 CNPY4 CNRIP1 CNTFR CNTN1 CNTN2 CNTN3 CNTN4 CNTN5 CNTN6 CNTNAP2 CNTNAP4 CNTNAP5 COCH COL11A1 COL11A2 COL12A1 COL14A1 COL15A1 COL16A1 COL17A1 COL18A1 COL1A1 COL1A2 COL21A1 COL28A1 COL3A1 COL4A1 COL4A2 COL5A1 COL5A2 COL6A1 COL6A2 COL6A3 COLEC11 COLEC12 COMP COPB2 CORO1A COTL1 COX16 COX6B1 CP CPA4 CPAMD8 CPB1 CPB2 CPD CPE CPLX2 CPM CPN1 CPN2 CPPED1 CPQ CPVL CPXM1 CPXM2 CPZ CRABP1 CRB2 CRCP CREG1 CRELD1 CRELD2 CRHBP CRIM1 CRIP1 CRIP2 CRISP3 CRISPLD1 CRLF1 CRP CRTAC1 CRYAB CRYM CRYZ CS CSF1 CSF1R CSF2RA CSMD1 CSMD2 CSPG4 CSPG5 CSRP1 CST1 CST3 CST6 CSTA CSTB CTBS CTHRC1 CTSA CTSB CTSC CTSD CTSF CTSH CTSL CTSO CTSS CTSV CTSZ CUTA CXADR CXCL10 CXCL12 CXCL16 CYCS CYRIB CYTL1 DAG1 DBH DBI DCAF8 DCBLD1 DCBLD2 DCC DCD DCHS1 DCLK1 DCN DCXR DDAH1 DDAH2 DDB1 DDOST DDR1 DDRGK1 DDT DEFB1 DGCR2 DHH DIPK1C DIPK2B DISP3 DKK3 DLD DLK2 DLL1 DLST DMKN DNAH12 DNAH3 DNAJB11 DNAJC3 DNASE1 DNASE1L1 DNASE2 DNER DNM1 DPEP2 DPP10 DPP3 DPP4 DPP6 DPP7 DPT DPYSL2 DRAXIN DSC1 DSC2 DSC3 DSCAM DSG1 DSG2 DSP DSTN DTD1 DYNC1LI2 DYNLL2 EBI3 ECE1 ECM1 ECM2 ECRG4 EDA2R EDIL3 EDN3 EEF1A2 EEF1G EEF2 EFCAB14 EFEMP1 EFEMP2 EFNA1 EFNA3 EFNA5 EFNB1 EFNB2 EFNB3 EGFLAM EGFR EHHADH EIF4A1 EIF5A EIF6 ELFN1 ELFN2 ELN EMC10 EMILIN1 EMILIN2 EMILIN3 ENDOD1 ENG ENO1 ENO2 ENO3 ENOPH1 ENPP2 ENPP4 ENPP5 ENPP6 ENSA ENTPD4 ENTPD6 EPB41L3 EPDR1 EPHA1 EPHA10 EPHA4 EPHA5 EPHA6 EPHA7 EPHB1 EPHB2 EPHB3 EPHB4 EPHB6 EPPK1 ERAP1 ERAP2 ERBB3 ERBB4 ERFL ERP44 ERVMER34-1 ESAM ESD ESM1 EXOC5 EXT1 EXT2 EXTL1 EXTL2 EXTL3 EZR F10 F11 F12 F13A1 F13B F2 F5 F7 F9 FABP3 FABP4 FABP5 FABP7 FAH FAIM2 FAM171A1 FAM174A FAM177A1 FAM20A FAM20B FAM20C FAM234A FAM234B FAM3A FAM3B FAM3C FAM53A FAS FAT1 FAT2 FBLN1 FBLN2 FBLN5 FBLN7 FBN1 FCGBP FCGR2A FCGR3A FCGR3B FCGRT FCN2 FCN3 FDPS FETUB FGA FGB FGFBP2 FGFR1 FGFR2 FGFR3 FGG FGL2 FHL1 FIBIN FKBP1A FKBP2 FKBP4 FKRP FLG FLG2 FLNA FLNB FLNC FLRT1 FLRT2 FLRT3 FLT3 FLT4 FMN2 FMOD FN1 FOLH1 FOLR1 FOLR2 FREM2 FRMPD1 FRRS1L FRZB FSCN1 FSTL1 FSTL3 FSTL4 FSTL5 FTH1 FTL FUCA1 FUCA2 FURIN FUT8 FXYD6 FZD4 FZD8 GAA GABARAPL2 GAL3ST4 GALC GALNS GALNT1 GALNT10 GALNT11 GALNT13 GALNT15 GALNT16 GALNT17 GALNT18 GALNT2 GALNT5 GALNT6 GALNT7 GANAB GAP43 GAPDH GAS1 GAS6 GASK1A GASK1B GBA1 GC GCHFR GDA GDF11 GDF15 GDI1 GDI2 GFAP GFRA1 GFRA2 GFRA3 GGCT GGH GGT5 GGT7 GHR GINM1 GJA1 GLA GLB1 GLCE GLDN GLG1 GLIPR2 GLO1 GLOD4 GLRX GLUL GM2A GMFB GNAI2 GNB1 GNPDA2 GNPTG GNS GOLIM4 GOLM1 GOLM2 GOT1 GOT2 GP1BA GPC1 GPC4 GPC5 GPC6 GPI GPLD1 GPM6A GPNMB GPR158 GPR180 GPR37 GPR37L1 GPX3 GRB2 GREM1 GRIA2 GRIA4 GRK5 GRN GRP GSDMA GSN GSR GSS GSTM2 GSTM3 GSTO1 GSTP1 GSTT1 GTF2F1 GUCA2A GXYLT1 GYG1 H6PD HABP2 HACD3 HAGH HAL HAMP HAPLN2 HAPLN4 HARS1 HAVCR2 HBA2 HBB HBD HBE1 HCN2 HCRT HDHD2 HEBP2 HEG1 HEPACAM HEPH HERC6 HEXA HEXB HGFAC HHIP HIBADH HK1 HLA-A HLA-B HLA-C HLA-DPA1 HLA-DRA HLA-DRB1 HLA-E HMCN1 HNRNPK HP HPR HPRT1 HPX HRG HRNR HS6ST1 HS6ST3 HSP90AA1 HSP90AB1 HSP90B1 HSPA13 HSPA2 HSPA4 HSPA5 HSPA8 HSPB1 HSPD1 HSPE1 HSPG2 HTRA1 HYAL1 HYI HYOU1 IAH1 ICAM1 ICAM2 ICAM5 ICOSLG IDE IDH1 IDH2 IDS IDUA IFI30 IFNAR1 IFNAR2 IGF1 IGF2 IGF2R IGFALS IGFBP2 IGFBP3 IGFBP4 IGFBP5 IGFBP6 IGFBP7 IGFBPL1 IGLL1 IGLL5 IGLON5 IGSF1 IGSF21 IGSF8 IL17D IL18BP IL1RAP IL1RAPL1 IL1RN IL36G IL6R IL6ST IMPA1 INAFM1 INAFM2 INHBA INHBB INPP1 IQGAP1 ISLR ISLR2 ITGA7 ITGAM ITGB1 ITGB2 ITGB4 ITGBL1 ITIH1 ITIH2 ITIH3 ITIH4 ITIH5 ITM2B ITM2C JAG1 JAG2 JAM2 JAM3 JAML JCHAIN JUP KATNAL2 KCTD12 KDR KIAA0319 KIAA0319L KIAA1549L KIF20B KIT KLK10 KLK11 KLK5 KLK6 KLK7 KLKB1 KNG1 KPLCE KPNB1 KPRP KREMEN1 L1CAM LAIR1 LAMA2 LAMA4 LAMA5 LAMB1 LAMB2 LAMC1 LAMC3 LAMP1 LAMP2 LAMP5 LAMTOR2 LAP3 LASP1 LAYN LBP LCAT LCN1 LCN2 LCP1 LDHA LDHB LDLR LDLRAD2 LDLRAD3 LECT2 LEFTY2 LEP LFNG LGALS1 LGALS3 LGALS3BP LGALS7B LGALSL LGI1 LGMN LHPP LILRA2 LILRB1 LILRB4 LINGO1 LINGO2 LINGO3 LIPA LIPG LMAN1 LMAN2 LMLN LMNA LNPEP LOC102723407 LOC102724971 LORICRIN LOX LOXL1 LOXL3 LPA LRFN2 LRFN5 LRG1 LRIG1 LRIG2 LRP1 LRP11 LRP1B LRP2 LRP4 LRP8 LRRC4 LRRC4B LRRC4C LRRN1 LRRTM2 LRTM2 LSAMP LSR LTA4H LTBP1 LTBP2 LTBP3 LTBP4 LTF LUM LUZP1 LUZP2 LY6D LY6H LY75 LY86 LY96 LYNX1 LYPD1 LYPD6B LYPLA1 LYSMD3 LYVE1 LYZ MAG MAL2 MAMDC2 MAN1A1 MAN1A2 MAN1B1 MAN1C1 MAN2A1 MAN2A2 MAN2B1 MAN2B2 MANBA MANEA MANEAL MANF MANSC1 MAP3K2 MAP4 MAPT MARCKS MARCKSL1 MARCO MASP1 MASP2 MAT2A MAT2B MATN2 MATN3 MB MBL2 MBP MBTPS1 MCAM MDGA1 MDGA2 MDH1 MDH2 MDK ME1 MED23 MEGF10 MEGF6 MEGF8 MEGF9 MELTF MERTK MESD MET METRN METRNL METTL4 MFAP2 MFAP4 MFAP5 MFGE8 MFRP MGAT1 MGAT2 MGAT4A MGAT5 MGP MIA MIA3 MIF MILR1 MINPP1 MLEC MMP14 MMP17 MMP19 MMP2 MMRN1 MMRN2 MOG MOXD1 MPI MPZ MRC1 MRC2 MSLN MSN MST1 MSTN MT1F MT3 MTCL2 MTIF2 MXRA5 MXRA7 MXRA8 MYBPC1 MYDGF MYH13 MYH4 MYH7 MYH9 MYL1 MYL6 MYOC MYOM1 MYOM3 MYRF NACA NAGA NAGK NAGLU NAXD NAXE NBL1 NCAM1 NCAM2 NCAN NCCRP1 NCR3LG1 NCSTN NDRG1 NDRG2 NDRG4 NDST1 NEB NECTIN1 NECTIN2 NECTIN3 NEDD4 NEDD8 NEFL NEFM NEGR1 NELL1 NELL2 NENF NEO1 NETO1 NETO2 NEU1 NFASC NGFR NHERF1 NHLRC3 NICOL1 NID1 NID2 NIF3L1 NLGN1 NLGN2 NLGN3 NLGN4X NLGN4Y NMB NME1 NME2 NME3 NOP2 NOTCH1 NOTCH2 NOTCH3 NPC1 NPC2 NPDC1 NPEPPS NPM1 NPNT NPPC NPTN NPTX1 NPTX2 NPTXR NPY NQO2 NRCAM NRG3 NRGN NRN1 NRN1L NRP1 NRP2 NRXN1 NRXN2 NRXN3 NSF NSG1 NT5E NTM NTNG1 NTNG2 NTRK2 NTRK3 NTS NUCB1 NUCB2 NUDC NUDT3 NUDT5 NUTF2 NUTM2B NXPH1 NXPH3 NXPH4 OAF OBP2A OGN OLFM1 OLFM2 OLFM3 OLFML1 OLFML2A OLFML2B OLFML3 OLR1 OMD OMG OPCML OPTN ORM1 ORM2 OSCAR OSMR OTUB1 OXCT1 OXR1 OXT P4HB PACSIN1 PAFAH1B2 PAFAH2 PALM PAM PAMR1 PAPLN PAPPA2 PARK7 PBXIP1 PCBP1 PCDH1 PCDH10 PCDH12 PCDH17 PCDH18 PCDH19 PCDH7 PCDH8 PCDH9 PCDHAC2 PCDHB10 PCDHGB5 PCDHGC3 PCDHGC4 PCDHGC5 PCMT1 PCOLCE PCOLCE2 PCP4 PCSK1 PCSK1N PCSK2 PCSK5 PCSK6 PCSK9 PCYOX1 PDCD6 PDCD6IP PDGFA PDGFB PDGFC PDGFD PDGFRA PDGFRB PDGFRL PDIA3 PDIA4 PDIA6 PDLIM7 PDXP PDYN PEA15 PEAR1 PEBP1 PEBP4 PECAM1 PENK PEPD PFN1 PFN2 PGAM1 PGAM2 PGD PGF PGK1 PGLS PGLYRP1 PGLYRP2 PGM1 PGP PGRMC1 PHKA1 PHPT1 PI16 PIANP PIGR PIK3IP1 PILRA PIP PITHD1 PKDCC PKM PKP1 PKP3 PLA1A PLA2G15 PLA2G7 PLAG1 PLAUR PLBD1 PLBD2 PLD3 PLD4 PLD5 PLEC PLEKHB1 PLEKHB2 PLG PLIN3 PLOD1 PLOD2 PLOD3 PLPPR4 PLS1 PLS3 PLTP PLXDC1 PLXDC2 PLXNA1 PLXNA2 PLXNA3 PLXNA4 PLXNB1 PLXNB2 PLXNB3 PLXND1 PMCH PMP2 PNOC PNP PNPLA8 PODN PODXL PODXL2 POF1B POFUT1 POFUT4 POLA1 POMC POMGNT1 POMK PON1 PON3 POSTN PPBP PPIA PPIB PPIC PPM1L PPP1R7 PPP3CA PPP5C PPT1 PRADC1 PRAMEF5 PRAP1 PRCP PRDX1 PRDX2 PRDX3 PRDX4 PRDX5 PRDX6 PRELP PREP PRG2 PRG4 PRIM2 PRKAR1A PRKAR1B PRKCSH PRL PRND PRNP PROC PROCR PROS1 PROZ PRR4 PRRG1 PRRT1 PRRT2 PRRT3 PRSS1 PRSS23 PRSS3 PRSS35 PRSS8 PSAP PSAPL1 PSAT1 PSMA1 PSMA2 PSMA3 PSMA4 PSMA5 PSMA6 PSMA7 PSMB1 PSMB2 PSMB3 PSMB4 PSMB5 PSMB6 PSMD12 PTGDS PTHLH PTK7 PTMA PTMS PTN PTPA PTPRC PTPRD PTPRF PTPRG PTPRJ PTPRK PTPRM PTPRN PTPRN2 PTPRR PTPRS PTPRT PTPRZ1 PTTG1IP PVALB PVR PXDN PYCARD PYGM PZP QDPR QPCT QPCTL QSOX1 QSOX2 RAB10 RAB14 RAB35 RAB4B RAB7A RAC1 RACK1 RAD23B RAN RAP1GDS1 RARRES1 RARRES2 RBBP9 RBP1 RBP3 RBP4 RCN1 RCN2 RECK REG1A REG3A RELN RELT RERE RFNG RGMA RGMB RGN RIDA RMDN3 RNASE1 RNASE2 RNASE4 RNASE6 RNASE7 RNASET2 RNF123 RNF13 RNH1 RNPEP ROBO1 ROBO2 ROBO4 ROPN1 ROR1 RPL11 RPN2 RPS7 RTBDN RTN1 RTN4R RTN4RL1 RTN4RL2 RUNDC3A RYR1 S100A1 S100A11 S100A13 S100A14 S100A16 S100A4 S100A7 S100A8 S100A9 S100B S1PR1 SAA1 SAA2 SAA4 SARAF SBSN SBSPON SCARB1 SCARF1 SCG2 SCG3 SCG5 SCGB1A1 SCN1B SCN2B SCN3B SCPEP1 SCRG1 SCRN1 SCUBE1 SCUBE2 SCUBE3 SDC1 SDC2 SDCBP SDF4 SDK1 SEC62 SECTM1 SEL1L SELENBP1 SELENOF SELENOM SELENOP SELENOW SELL SEMA3A SEMA3B SEMA3C SEMA3D SEMA3E SEMA3F SEMA3G SEMA4A SEMA4B SEMA4C SEMA4D SEMA6A SEMA6B SEMA6C SEMA6D SEMA7A SEMG1 SEMG2 SERPINA1 SERPINA10 SERPINA12 SERPINA3 SERPINA4 SERPINA5 SERPINA6 SERPINA7 SERPINB1 SERPINB12 SERPINB3 SERPINB6 SERPINB7 SERPINB8 SERPINC1 SERPIND1 SERPINE1 SERPINE2 SERPINF1 SERPINF2 SERPING1 SERPINH1 SERPINI1 SESTD1 SEZ6 SEZ6L SEZ6L2 SF3A1 SFN SFRP1 SFRP2 SFRP4 SFTPB SFTPD SGCE SH3BGRL SH3BGRL3 SH3BP2 SHBG SHH SHISA2 SHISA4 SHISA5 SHISA6 SHISA7 SHISA8 SIAE SIGLEC14 SIGLEC9 SIL1 SIRPA SIRPB1 SKP1 SLC12A2 SLC12A5 SLC1A2 SLC24A2 SLC2A1 SLC38A10 SLC39A10 SLC39A12 SLC39A6 SLC3A2 SLC4A1 SLC4A4 SLC5A5 SLC6A1 SLC6A11 SLIT1 SLIT3 SLITRK1 SLITRK2 SLITRK3 SLITRK4 SLITRK5 SLITRK6 SLPI SLURP2 SMG5 SMG8 SMOC1 SMOC2 SMPD1 SMPDL3A SMPDL3B SMYD1 SNCA SNCB SNCG SNED1 SOD1 SOD2 SOD3 SORCS1 SORCS2 SORCS3 SORL1 SORT1 SPARC SPARCL1 SPINK2 SPINK6 SPINT1 SPINT2 SPMIP8 SPOCK1 SPOCK2 SPOCK3 SPON1 SPON2 SPP1 SPP2 SPRING1 SPRN SPRR2G SPTA1 SPTAN1 SPTBN1 SQSTM1 SRGN SRPX SSC5D ST13 ST3GAL6 ST6GAL2 ST6GALNAC1 ST6GALNAC5 ST8SIA3 ST8SIA4 ST8SIA5 STAB1 STC1 STC2 STIM2 STMN1 STX12 STX1B STX7 STXBP5 SUCO SUGT1 SULF2 SUMF1 SUMF2 SUMO2 SUSD2 SUSD5 SVEP1 SVIP SYN1 SYPL1 SYT1 SYT11 SYT2 SYT3 TAFA1 TAFA2 TAFA4 TAFA5 TAGLN TAGLN2 TAGLN3 TALDO1 TBC1D10A TBCA TCN2 TCTN2 TCTN3 TENM1 TENM2 TENM3 TEX54 TF TFF3 TFPI TFRC TGFB1 TGFB2 TGFBI TGFBR2 TGFBR3 TGM1 TGM3 TGOLN2 THBS1 THBS2 THBS3 THBS4 THSD4 THSD7A THY1 TICRR TIE1 TIMP1 TIMP2 TIMP3 TIMP4 TINAGL1 TKT TLL1 TM9SF3 TMED2 TMED3 TMED4 TMED7 TMEFF1 TMEFF2 TMEM108 TMEM130 TMEM132A TMEM132B TMEM132C TMEM132D TMEM132E TMEM25 TMEM59L TMPRSS5 TMSB4X TMX4 TNC TNFRSF11B TNFRSF12A TNFRSF14 TNFRSF19 TNFRSF1A TNFRSF1B TNFRSF21 TNFRSF6B TNFRSF8 TNFSF12 TNFSF13 TNFSF13B TNFSF8 TNKS TNN TNNT3 TNR TNXB TOLLIP TOR1AIP2 TPBG TPD52 TPI1 TPM1 TPM2 TPM3 TPM4 TPP1 TPT1 TRAP1 TRDMT1 TREM2 TRH TRHDE TRIL TRMT2A TRPS1 TSKU TTC3 TTLL8 TTN TTR TUBA1B TUBA3E TUBA4A TUBB2A TUBB4B TWF2 TWSG1 TXN TXNDC12 TXNDC15 TXNDC17 TXNDC5 TXNRD1 TXNRD2 TYMP TYRO3 UBA1 UBAC1 UBE2L3 UBE2N UBE2V1 UBE2V2 UBQLN2 UCHL1 UFD1 UGGT1 UGP2 ULBP2 UNC5A UNC5B UNC5C UNC5D UNC79 UQCC4 USP7 UST VAPA VASN VAT1 VCAM1 VCAN VCL VCP VDAC1 VEGFA VEGFC VGF VIM VIT VLDLR VMO1 VNN1 VSIG4 VSTM2A VSTM2B VTN VWA1 VWA7 VWC2 VWC2L VWF WARS1 WBP2 WDHD1 WDR1 WFDC1 WFDC2 WFIKKN2 WIF1 WNT4 WNT6 WSCD1 XXYLT1 XYLT1 XYLT2 YIPF3 YWHAB YWHAE YWHAG YWHAH YWHAQ YWHAZ ZBTB14 ZG16B ZNF443 ZNF445 ZNF609 ZNF749 ZNHIT6 ZP2
